Paper: PMC12177040
Gene lists read by software from the paper's tables and supplementary files (Rummagene). Names were converted to human gene symbols, whatever the organism studied; row order is not kept.

Column: 41467_2025_60139_MOESM3_ESM.xlsx-Human_USP37-285_Human_USP37_pair_predictions_from_predictomes_org_ranked_by_the_SPOC_score
Genes (285): ABRAXAS1, ACD, AFG2A, AFG2B, APEX1, APEX2, APLF, APTX, ASTE1, ATAD5, ATR, ATRIP, BARD1, BLM, BRCA1, BRCA2, BRIP1, CCNA2, CCNE1, CDC45, CDC6, CDC7, CDCA5, CDK2, CDT1, CHAF1A, CHAF1B, CHEK1, CHTF18, CHTF8, CIP2A, CLSPN, CTC1, CUL2, CUL4A, CYREN, DBF4, DBF4B, DCLRE1A, DCLRE1B, DCLRE1C, DDB1, DDB2, DDI1, DMC1, DNA2, DNTT, DONSON, DSCC1, DTL, DYNLL1, ELOA, ELOB, ELOF1, EME1, EME2, ERCC1, ERCC2, ERCC3, ERCC4, ERCC5, ERCC6, ERCC8, ESCO1, ESCO2, ETAA1, EXO1, EXO5, FAAP100, FAAP20, FAAP24, FAF1, FAM111A, FAN1, FANCA, FANCB, FANCC, FANCD2, FANCE, FANCF, FANCG, FANCI, FANCL, FANCM, FEN1, FIGNL1, FIRRM, FSCN1, GEN1, GINS1, GINS2, GINS3, GINS4, GMNN, HELQ, HLTF, HMCES, HROB, HUS1, KIF4A, LIG1, LIG3, LRR1, MAD2L2, MAU2, MBD4, MCM10, MCM2, MCM3, MCM4, MCM5, MCM6, MCM7, MCM8, MCM9, MCMBP, MDC1, MLH1, MLH3, MMS22L, MPG, MRE11, MSH2, MSH3, MSH4, MSH5, MSH6, MTBP, MUS81, MUTYH, NBN, NEIL1, NEIL2, NEIL3, NHEJ1, NIPBL, NSMCE1, NSMCE2, NSMCE3, NSMCE4A, NTHL1, OGG1, ORC1, ORC2, ORC3, ORC4, ORC5, ORC6, PALB2, PARP1, PAXX, PCNA, PDS5A, PDS5B, PIF1, PINX1, PMS1, PMS2, PNKP, POLA1, POLA2, POLB, POLD1, POLD2, POLD3, POLD4, POLE, POLE2, POLE3, POLE4, POLH, POLI, POLK, POLL, POLM, POLQ, POT1, PRIM1, PRIM2, PRIMPOL, RAD1, RAD17, RAD18, RAD21, RAD23B, RAD50, RAD51, RAD51B, RAD51C, RAD51D, RAD52, RAD54B, RAD54L, RAD9A, RADX, RBBP8, RECQL, RECQL4, RECQL5, REV1, REV3L, RFC1, RFC2, RFC3, RFC4, RFC5, RFWD3, RHNO1, RIF1, RMI1, RMI2, RNASEH2A, RNASEH2B, RNASEH2C, RNF168, RNF8, RPA1, RPA2, RPA3, RTEL1, SETMAR, SHLD1, SHLD2, SHLD3, SHPRH, SLF1, SLF2, SLFN11, SLX1A, SLX4, SMARCAL1, SMC1A, SMC3, SMC5, SMC6, SPRTN, SSRP1, STAG1, STAG2, STN1, SUPT16H, TDG, TDP1, TDP2, TEN1, TEP1, TERF1, TERF2, TERF2IP, TERT, TICRR, TIMELESS, TINF2, TIPIN, TONSL, TOP1, TOP2A, TOP2B, TOP3A, TOPBP1, TP53BP1, TRAIP, TTF2, UBE2B, UBE2T, UBXN7, UNG, USP1, USP37, USP7, UVSSA, WAPL, WDHD1, WHR1, WRAP53, WRN, XPA, XPC, XRCC1, XRCC2, XRCC3, XRCC4, XRCC5, XRCC6, ZRANB3

Column: 41467_2025_60139_MOESM3_ESM.xlsx-Human_CDC45-285_Human_CDC45_pair_predictions_from_predictomes_org_ranked_by_the_SPOC_score
Genes (286): ABRAXAS1, ACD, AFG2A, AFG2B, APEX1, APEX2, APLF, APTX, ASTE1, ATAD5, ATM, ATR, ATRIP, BARD1, BLM, BRCA1, BRCA2, BRIP1, CCNA2, CCNE1, CDC45, CDC6, CDC7, CDCA5, CDK2, CDT1, CHAF1A, CHAF1B, CHEK1, CHTF18, CHTF8, CIP2A, CLSPN, CTC1, CUL2, CUL4A, CYREN, DBF4, DBF4B, DCLRE1A, DCLRE1B, DCLRE1C, DDB1, DDB2, DDI1, DMC1, DNA2, DNTT, DONSON, DSCC1, DTL, DYNLL1, ELOA, ELOB, ELOF1, EME1, EME2, ERCC1, ERCC2, ERCC3, ERCC4, ERCC5, ERCC6, ERCC8, ESCO1, ESCO2, ETAA1, EXO1, EXO5, FAAP100, FAAP20, FAAP24, FAF1, FAM111A, FAN1, FANCA, FANCB, FANCC, FANCD2, FANCE, FANCF, FANCG, FANCI, FANCL, FANCM, FEN1, FIGNL1, FIRRM, FSCN1, GEN1, GINS1, GINS2, GINS3, GINS4, GMNN, HELQ, HLTF, HMCES, HROB, HUS1, KIF4A, LIG1, LIG3, LRR1, MAD2L2, MAU2, MBD4, MCM10, MCM2, MCM3, MCM4, MCM5, MCM6, MCM7, MCM8, MCM9, MCMBP, MDC1, MLH1, MLH3, MMS22L, MPG, MRE11, MSH2, MSH3, MSH4, MSH5, MSH6, MTBP, MUS81, MUTYH, NBN, NEIL1, NEIL2, NEIL3, NHEJ1, NIPBL, NSMCE1, NSMCE2, NSMCE3, NSMCE4A, NTHL1, OGG1, ORC1, ORC2, ORC3, ORC4, ORC5, ORC6, PALB2, PARP1, PAXX, PCNA, PDS5A, PDS5B, PIF1, PINX1, PMS1, PMS2, PNKP, POLA1, POLA2, POLB, POLD1, POLD2, POLD3, POLD4, POLE, POLE2, POLE3, POLE4, POLH, POLI, POLK, POLL, POLM, POLQ, POT1, PRIM1, PRIM2, PRIMPOL, RAD1, RAD17, RAD18, RAD21, RAD23B, RAD50, RAD51, RAD51B, RAD51C, RAD51D, RAD52, RAD54B, RAD54L, RAD9A, RADX, RBBP8, RECQL, RECQL4, RECQL5, REV1, REV3L, RFC1, RFC2, RFC3, RFC4, RFC5, RFWD3, RHNO1, RIF1, RMI1, RMI2, RNASEH2A, RNASEH2B, RNASEH2C, RNF168, RNF8, RPA1, RPA2, RPA3, RTEL1, SETMAR, SHLD1, SHLD2, SHLD3, SHPRH, SLF1, SLF2, SLFN11, SLX1A, SLX4, SMARCAL1, SMC1A, SMC3, SMC5, SMC6, SPRTN, SSRP1, STAG1, STAG2, STN1, SUPT16H, TDG, TDP1, TDP2, TEN1, TEP1, TERF1, TERF2, TERF2IP, TERT, TICRR, TIMELESS, TINF2, TIPIN, TONSL, TOP1, TOP2A, TOP2B, TOP3A, TOPBP1, TP53BP1, TRAIP, TTF2, UBE2B, UBE2T, UBXN7, UNG, USP1, USP37, USP7, UVSSA, WAPL, WDHD1, WHR1, WRAP53, WRN, XPA, XPC, XRCC1, XRCC2, XRCC3, XRCC4, XRCC5, XRCC6, ZRANB3

Column: 41467_2025_60139_MOESM3_ESM.xlsx-Xenopus_USP37-61_Xenopus_USP37_pair_predictions_ranked_by_the_number_of_average_models
Genes (44): CCNA2, CCNE1, CDC45, CDC6, CDC7, CDK2, CDT1, CHTF8, CLSPN, DBF4, DNA2, DSCC1, ELOA, ELOB, GINS3, GINS4, LRR1, MCM10, MCM2, MCM3, MCM4, MCM5, MCM7, MTBP, ORC1, ORC2, ORC3, ORC4, ORC5, ORC6, PCNA, POLD1, POLD3, RECQL4, RFC2, RFC3, RFC4, RFC5, TIPIN, TOP1, TRAIP, UBXN7, USP37, WDHD1

Column: 41467_2025_60139_MOESM3_ESM.xlsx-Xenopus_CDC45-67_Xenopus_CDC45_pair_predisctions_ranked_by_the_number_of_average_models
Genes (49): CCNA2, CCNE1, CDC45, CDC6, CDC7, CDK2, CDT1, CHTF8, CUL2, DBF4, DBF4B, DNA2, DSCC1, ELOA, ELOB, GINS3, GINS4, LRR1, MCM10, MCM2, MCM3, MCM4, MCM5, MCM6, MCM7, MTBP, ORC1, ORC2, ORC3, ORC4, ORC5, ORC6, PCNA, POLD1, POLD3, RECQL4, RFC1, RFC2, RFC3, RFC4, RFC5, TIPIN, TOP1, TOP2A, TOP2B, TRAIP, UBXN7, USP37, WDHD1
